Paper: PMC5337834
Gene lists read by software from the paper's tables and supplementary files (Rummagene). Names were converted to human gene symbols, whatever the organism studied; row order is not kept.

Column: BMRI2017-6167480.nxml--Agent
Genes (5): ICAM1 SELE SELP SERPINE1 TFPI
